Source: Rummagene, which extracts columns of genes from supplementary tables. Genes are given as human symbols even where the study used another organism, and not in the table's order.

Genes (962): ISCA1, RPS24, PDE6D, PRDX3, CD74, ORMDL1, SDF2, AP4S1, AP3S1, ARL2BP, RPL35, VAMP5, UFC1, RPS11, COA6, TMEM147, SFT2D2, PPIA, PSMB3, PGRMC2, POLR2K, MAX, DKC1, RAP1A, PCMT1, MZB1, BACC1, YWHAZ, ACYP1, ALYREF, MRPL14, RPL18, TIMM23, SFT2D3, LAMTOR1, RER1, TIMM22, CHRAC1, NDUFB9, CENPM, BRI3BP, UQCC2, PTP4A1, LHFPL2, IFITM2, KRT13, TRMT112, CSRP1, PSMB5, CNBP, SLC25A3, NME2, GNG2, ENO3, SMDT1, RAB10, COQ8A, RBBP9, SDF2L1, RPS7, AP1S3, AMY1A, POLR3K, EEF1E1, NME1, CCT4, SNRPB, RAB8A, SNRNP70, MRPL20, COX8A, RPS6, TMCO1, SDHC, TIMM21, CIAO2B, TFAM, SRSF3, EPS8L2, NDUFB5, MPC2, UQCRB, SNRPD1, FAM162A, GNG8, MAGOHB, RPS27A, HSD17B10, VIM, RPL22, SP100, TPRKB, PPIL1, CISD2, CNEP1R1, RPS19BP1, NDUFB11, FAU, TRIM28, C19orf53, TOMM5, OCIAD1, BID, TMEM222, NUDCD2, NOLC1, TMEM208, DDA1, HLA-DRA, PPIE, GABARAPL2, EIF5B, MPLKIP, ACTB, PSMA2, AP1S1, TMSB4X, RPL18A, GEMIN6, NUDT2, RPL13, DYNLL2, PTRH2, TMEM11, PAM16, RPL37A, FTH1, RHOA, KRT1, SYS1, UBL4A, RPL17, LYRM2, RPL23A, RPP14, DNAJC30, GON7, ASF1A, LBR, MRPL30, YPEL5, TXN, MRPS28, SFPQ, CMC1, TRAPPC3, CRIP1, UBE2C, SSNA1, BAX, NEDD8, COX7A2L, IL4I1, POLR2M, COXFA4, PFDN2, BTLA, RPA3, CETN2, MRPL11, COPS9, OARD1, NDUFS5, MYL12B, ATP5F1A, CLEC3B, BCL2L10, APOM, KATNBL1, SCAMP3, MCTS1, ARPC5, FIS1, ATP5MG, NME6, TPT1, XTBD1, SRI, C1orf122, BOLA3, JOSD2, MGST2, NHP2, NDUFA13, NUTF2, RPS17, TMEM70, IMMT, SPAST, NME3, POLR2H, HYPK, NDUFA6, RSL24D1, SEC13, ARF3, H2AC1, MPV17, COMMD1, MZT2B, RPL5, VAMP2, H2AC25, S100A4, SNAPIN, GPX4, PYURF, TMEM186, NDUFB1, SELENOS, TBCA, HRNR, RAB1A, KRT4, RBIS, MED24, MRPL27, MED21, ARF4, TRAPPC6B, JCHAIN, TMED10, CISD1, FABP5, TXNDC17, TMED2, HNRNPA1, GEMIN7, PSMB2, DBNL, ARHGDIB, SLC35A4, PRPSAP2, FDX2, ENY2, CNPY2, HINT1, UBL5, MT-CO2, ATP6V1F, NAA50, CYB5B, ARHGDIA, TMEM109, CDKN2C, UBE2M, RPS12, MGST1, UQCRH, POMP, MRPL17, APOC3, CTSA, NUDT3, HPCAL1, PMPCA, SEC22B, PRDX1, SNRPD3, NR2C2AP, JAGN1, BATF, COX7A2, KDELR2, AP2S1, CBFB, SLC2A6, EIF3K, POLE4, COMP, VKORC1, TPI1, RPL32, GCSH, DHFR, ATP5F1D, RPL13A, RPL21, SUMO1, MRPL32, RPL34, SMIM7, TMEM223, RPS14, SKP1, ERG28, MICOS13, BOLA1, CDC42SE2, RNASEH2C, RPL35A, OSTC, MRPS12, TMX1, SNX12, MYCBP, FDX1, COX6A1, AAMDC, NUCLEOLIN, DIABLO, CASP3, VMA12, RPL36, RPS26, LYRM7, PTMS, RRAS2, PSMG4, OPA3, TMEM263, H3-7, EIF1AX, FKBP2, MRPL13, KRT17, NTPCR, TMEM160, RPS25, NDUFB8, DCTD, MYDGF, UBE2G2, FUNDC2, PFN2, VAMP3, PPDPF, OCIAD2, APH1A, BTF3, MDP1, PIN1, FAM241A, CARD16, MRPL41, GNPNAT1, BCAS4, NDUFA5, BLOC1S2, TIMM17B, CDKN2A, KRT10, ATP5PD, NOP10, EZR, MYL12A, H2BC18, RPS29, HBD, SSR3, KRT16, LYRM4, RPL11, CDK2AP1, LSM5, RPL6, NDUFB6, NDUFAB1, CKS1B, PSMB1, TRAPPC6A, ARPC3, MAP1B, RPL10, TMED3, DCD, TOMM20, HNRNPM, SBSN, GTF2A2, H2AC20, PEA15, CDC42SE1, DSTN, RPL8, SEC61G, DAD1, PCNP, MED22, RPS28, LAMTOR2, PSMB4, EXOSC1, SMIM13, EMC6, NDUFB7, MRPL23, SSBP1, RPL22L1, ARL8B, LASP1, RHOC, NCBP2, SNRPE, KIAA1143, SFT2D1, SYNGR1, TIMM8A, CGGBP1, PGRMC1, RHOF, TMEM230, ATOX1, MRPL57, ELOC, RPL30, NUDT1, C2orf76, PCLAF, EIF4EBP1, UBE2V2, DPM3, RPLP2, DNLZ, DMAC1, LLPH, ORMDL3, CD59, COX4I1, RABIF, COMMD6, PEBP1, SAFB, ENSA, MRPL21, PPIL3, UBE2G1, CALM3, CARD19, NDUFC2, MRPL50, NENF, LCP1, ERH, MRPS18C, CDC42, TMEM258, GNG5, GGCT, MRPS21, ARPC5L, AP1S2, RPL15, FHIT, POLR2I, LSM4, NDUFB3, KRT77, VOPP1, RPS21, ACOX1, PFDN5, ARF6, CDIPT, RPS5, TSEN15, FCER2, GOLT1B, MT-ATP6, CD44, IFT25, RAMAC, TUBA1A, GFER, RAP2A, ID3, NDUFA7, RNASET2, NPM3, MRPS33, UBE2L3, LSM6, GGH, TNFAIP8, TSLIG1, UBE2D2, ARF5, CTSC, CFL1, ISCA2, UQCRQ, COTL1, NRAS, ABRACL, RNF5, PDLIM1, COX6C, EIF1B, HIGD1A, COA1, APOO, CMTM6, NDUFS8, TMPO, TMEM128, HNRNPA2B1, PFDN1, MCRIP2, ADISSP, COX5A, LTF, SELENOF, THEM6, LSM2, PSMB9, PPP3R1, HNRNPA3, GOLGA7, HIGD2A, RAB11A, CYB5A, RPL12, GSKIP, SEC11A, ATP5PF, HINT2, TMEM97, SEC61B, ITPA, CNIH4, RPS20, RPS15, ARL6IP5, ACOT13, RHEB, GLRX5, NDUFA8, UQCR10, CDV3, KRT2, RPL31, UBALD2, RPL26, RPS16, RAB2A, CIAO2A, NDUFB4, MED31, CSTB, VAPA, MMGT1, SERF2, HSPA8, BUD31, TIFA, SH3KBP1, GET1, NDUFAF3, REEP5, PTMA, MRPL48, NDUFAF2, RAB7A, TRAPPC1, BTG1, TSPO, KDELR1, TIMM13, ASF1B, U2AF2, RAC2, PPP1R14B, PPIH, DNAJC19, ALG13, AGTRAP, LSM8, VPS29, MRPS6, PDRG1, PPIF, HRAS, PFN1, DUSP3, SYNGR2, SOD1, SAP18, MED11, PSMB6, APRT, ELOB, MYL6, PDCD6, SH3BGRL3, VAMP7, RAB1B, VPS25, EEF1B2, CIRBP, KRTCAP2, RPL27A, RNF181, SRP9, H1-3, RPL24, ROMO1, ISCU, UBE2A, SELENOT, MRPS18A, RBX1, RPS19, POLR2J, MCFD2, HMGA1, RPL26L1, TMEM205, ATP5PB, SUB1, CBX5, BAG2, SUMO2, PHF5A, GABARAP, MPDU1, TCL1A, ALB, NDUFB10, ARL1, DCTPP1, TXN2, SART1, CBX3, RBMX, S100A6, MED12L, GPX7, BET1, CETN3, MPC1, TMEM256, NACA, CD81, VMA21, BANF1, DMBT1, COX5B, PSMG3, MLLT11, UBE2D1, MRPL58, COX6B1, SF3B6, EEF1D, NDUFA11, ATP5ME, MGST3, TUBB2A, MRPL33, SCPEP1, LAGE3, SNX3, MRPS25, CYB561D2, HFE, HMGN1, CORO1A, DR1, TRAPPC2L, PYCARD, JPT2, H1-5, PCBD1, UBE2L6, PARK7, SF3B5, LGALS1, S100A11, RPL29, WAS, NDUFS4, PSMB8, CPSF6, MRFAP1, PLGRKT, VKORC1L1, SNRPG, SURF4, RAC1, TMEM126A, TMBIM6, EVL, PTRHD1, DDT, DSG1, MIEN1, KRT74, APOBEC3C, PXMP2, ARL8A, CRCP, DNPH1, PHPT1, DCTN5, TIMM9, SNRPF, MAGOH, LSM3, ARPP19, SERPINB3, RTN3, ANAPC16, DAP, VAMP4, UMAD1, POLE3, GLRX, RAB8B, FLG2, MRPS24, DDX17, COPS8, PRAF2, ATP5MJ, NIP7, GCA, MTFP1, RPS18, SPCS1, NCALD, CAPNS1, PTGES3, SYNJ2BP, CSRP2, SERBP1, RAB35, ATP5MK, LAMTOR5, PDCD5, C11orf98, SNRPD2, SELENOK, DYNLL1, EIF2A, PPIB, PRSS1, CARHSP1, KGD4, MTRES1, DUT, PFDN4, TMA7, NDUFA2, DUSP23, MRPL55, ATP5IF1, C12orf57, TXNDC12, ATP6V1G1, GATC, HNRNPK, SRSF8, RPL27, PTP4A2, ATP6AP2, TIMM10B, TWF2, RPL7, ARL6IP1, NDUFS6, PIN4, NPM1, TMEM14C, YIPF6, SLIRP, KRT6A, ALOX5AP, SCP2, LAMTOR4, KRT14, LSM7, RPL14, GMFG, RPS27, FUS, TRAPPC2, MRPL43, POLR2F, B2M, PRDX2, ISG15, SAR1A, TAX1BP3, CHURC1, TMEM242, CPSF7, RPS9, FAM32A, EIF1, TAGLN2, SUMO3, GCHFR, SRP19, UBE2D3, VDAC3, COQ7, SDHAF2, FAM107B, FKBP1A, PRDX6, MIX23, GM2A, RNF19A, UBA52, TOMM22, MTDH, RBM8A, GTF2H5, PDZD11, DERL1, PGAM4, RPL28, EMC4, NAA38, HSBP1, VAMP8, MRPL22, MRPL54, NUDT4, TSTD1, BLOC1S1, UBE2V1, ATP5PO, KRT5, S100A9, HLA-DQB1, MT-ND6, UFM1, CYSTM1, SEC11C, MCEE, HNRNPH1, MTPN, RPL37, HMGN3, GMFB, ATP6V0C, HCLS1, MRPL18, BRK1, RPL23, C15orf40, COPZ1, MRPL40, RPL36A, EIF5A2, ADI1, TIMM10, C19orf25, MRPL42, COX17, ISG20, RPS10, TMSB10, PTPMT1, ASDURF, BCAP31, ZNF593, EMC7, BET1L, SZRD1, KRT15, RPS15A, POLR2D, PTBP1, SUPT4H1, POLR1D, EIF5A, PSME3, CHCHD4, MAP1LC3B, EDF1, RAP1B, SH3BGRL, RPLP1, GLIPR2, LAMTOR3, MT-ND3, HNRNPU, SSR4, ARL2, EBP, MRPL12, LRRFIP1, POLD4, CHAC2, MRPS16, MRPL49, CYBC1, UXT, BORCS7, LSM1, H2AZ2, COA3, PITHD1, RIDA, EIF4EBP2, CYCS, RPS27L, NDUFA12, UBE2W, UBE2B, PRDX5, RPL38, DPY30, ACP1, KRT9, NDUFS7, RPL39, HMGN2, NAA20, RTN2, POP7, RGS10, RAP2B, BTF3L4, SELENOH, TIMCC, ADAM17, CUTA, FABP3, MPHOSPH6, RBM3, MRPS11, FXN, HSPE1, UBE2H, RPL19, GPSM3, STMN1, RHOG, MRPL53, EHMT2, PFDN6, ATP5MF, SPCS2, RPS23, GTF2A1, SRP14, SPCS3, UBE2I, MRPS14, SVIP, MRPS17, MRPS10, MIMS1, GSTP1, CHCHD2, COX20, MIF, TFRC, SNU13, DYNLRB1, LIMD2, KRT23, SNAP23, RPL36AL, MANF, RPS13, DYNLT1, ARPC4, DBI
Column: 41594_2024_1423_MOESM3_ESM.xlsx-Sample_1-Unnamed_12

Genes (564): NUDCD2, MRPL41, KRT14, PIN4, NDUFA7, RPL36A, SYNJ2BP, MYL9, C11orf98, MRPS28, TMEM14C, EEF1E1, PFDN4, LAGE3, DCTPP1, HMGN2, NUDT3, TMA7, MRPS6, DUT, COX5B, SERF2, MRPL40, ASF1B, ENSA, RAB2A, OSTC, RPP14, RPL26, SEC61G, RPS10, ACYP1, GPSM3, RNASEH2C, MGST2, CBX3, SH3BGRL3, POLR2D, NUDT1, TXNDC12, SURF4, RPS23, RPS24, HINT2, MYL6, ABRACL, MAP7, TCL1A, ORMDL1, RMI2, SNRPD2, MED11, FDX1, CASP14, ACOT13, HMGA1, PIN1, MRPL49, MIEN1, TXN, AP1S2, RPS21, MGST1, RAP2A, RNF5, NDUFA2, MYL12A, ALOX5AP, MRPL12, RGS10, CIAO2A, POLR1D, KRT17, RHOA, GNG5, CYB5B, PSEN1, EIF1, RBX1, PFN2, DNPH1, ATP5MF, ELOB, NDUFA12, GLRX, RPS9, LASP1, VAMP3, RPL22, TMEM147, MRPS14, CISD1, LSM6, PCBD2, PPIL1, COXFA4, ANAPC16, CDKN2C, PTRH2, VMA21, MRPL58, FUNDC2, CD74, RPL30, EIF3K, ATP5MG, NDUFB6, KRT9, C12orf57, PYCARD, TIMM8B, SPCS3, RPS18, RPL15, MYL12B, ARF4, SNRPF, HSPE1, RPL36AL, FABP5, MAX, TNFAIP8, TRAPPC2L, RPL13A, MRPL22, RPL19, PEA15, CYB561D2, KRT16, BLOC1S1, CSTB, SERBP1, CNBP, TSTD1, PSMB3, COA6, ITPA, NDUFS4, KRT74, RPL34, PPP1R14B, EIF5A, BTF3L4, FKBP1A, MTPN, NDUFS7, PTGES3, RPL23, KRT5, UBE2L6, PCNP, MRPL18, MCRIP2, AMY1A, BANF1, XTBD1, REEP5, CIRBP, ARL6IP5, CHRAC1, MAGOH, CDIPT, UQCRB, COPS8, HLA-B, CYCS, GSTP1, MPV17, H2BC18, TXNDC17, CSRP1, CALM3, TIMM21, ZSWIM3, PFDN5, ATP5PF, RPS19, NEDD8, ARPC3, PSMB9, VPS29, RPL29, SSBP1, RPL12, KRT10, PTMA, CD44, DDA1, TIMCC, GAPDH, SFT2D2, RPS28, GEMIN6, B2M, HMGN1, SRP19, PPIF, GMFB, ATP6V1G1, CNPY2, BRI3BP, ARF5, SF3B5, PEBP1, RPL37A, NDUFB8, POLR2H, ISCU, TMEM256, RAC1, KGD4, TMED2, MRPL13, CNN2, KRT80, EIF1AX, SNX12, TRAPPC6B, ARHGDIB, GCSH, DNLZ, COX6C, RPL23A, TMCO1, PLP2, RPL22L1, HYPK, GPX4, APOC3, ATP5ME, TMSB4X, UBALD2, RHOG, SNX3, DYNLL1, DSP, RPL24, HINT1, SFT2D1, MZT2B, KRT4, PFDN2, KRAS, MRPS21, COTL1, SNAP23, DDX17, SZRD1, PRDX1, HLA-DQB1, SKP1, RPL38, RPLP2, RPS11, MANF, CYB5A, TAGLN2, KIAA1143, PAM16, JCHAIN, SCPEP1, MDP1, MRPL43, MRPS10, RPL10, NDUFB7, RBM8A, SUMO1, NDUFB4, GNG2, RPS15, RPL35, CBFB, STMN1, NOP10, RAB7A, PSMB2, DDT, RPS27, PTPMT1, MRPL21, UBE2G2, LSM1, ATP6V0C, RAC2, NDUFAF2, MRPL50, TRAPPC3, ENO1, COPZ1, SVIP, ORMDL3, OARD1, RPL28, RPS5, CUTA, PSMB1, MTFP1, COX4I1, EDF1, TOMM22, ROMO1, BATF, GON7, FAU, BAX, CDC42SE2, DYNLT1, SLIRP, MT-CO2, RPL27A, POLR2F, UBL5, TPI1, VKORC1, ARPC5L, PSMB10, SNU13, IFITM2, NME6, CARHSP1, SEC11A, UQCRQ, PPIB, COMMD6, VAMP8, TTN, DYNLRB2, RPS7, SLC35A4, GGCT, TMEM160, DPM3, ARF3, MIX23, PDCD5, SCP2, XRCC5, MRPL23, TMEM230, SNRPD3, TMEM109, COX17, RPS17, SSR3, PFDN1, PPIL3, S100A6, DIABLO, NDUFA11, RPL11, GOLGA7, RPL18, LSM2, SSR4, KRT1, LSM8, ACTB, LSM3, DR1, RPS20, MRPS25, VPS25, GM2A, WWC3, FAM162A, MPDU1, UBA52, MYDGF, NUTF2, BTF3, LSM5, SEC22B, SRP14, RPL32, GABARAPL2, LIMD2, UQCRH, MZB1, SMIM7, NDUFB3, JTB, RHEB, ARPC4, AP3S1, HRNR, TRAPPC6A, NPM3, PRDX5, RABIF, COX7A2L, MRPS11, KRTCAP2, LGALS1, GFER, GTF2A1, TMED10, RAB11A, NDUFB10, PFDN6, MRPL14, MZT1, KRT6B, FHIT, PAK2, ARF6, MRPS18A, DSG1, KRT13, RPS14, MED22, TAF12, RBM3, CIAO2B, RPS27A, UBE2D2, FABP3, CRIP1, YIF1A, FKBP2, NDUFA5, RPS15A, SNAPIN, PDE6D, CETN3, TMEM243, UBE2G1, TMEM263, ATP5IF1, ELOC, CYSTM1, TMEM205, NDUFB5, KRT2, NDUFB11, ISCA2, ISG20, RAP1A, LAMTOR2, FIS1, PPIA, LAMTOR4, PPIH, SUMO2, RIDA, RNF181, FAM107B, RPL35A, COX20, NAA50, UFM1, UBE2V1, THEM6, NDUFAF3, EMC4, PHF5A, SNRPE, ASCL5, EIF4H, SPCS2, BID, TMEM126A, SF3B6, TFAM, EEF1G, GMFG, S100A8, GLIPR2, PFN1, NDUFA8, NME2, TMSB10, NCBP2, SUB1, BET1, SEC61B, UBE2L3, SEC11C, H3-4, CFL1, TBCA, PDLIM1, CDC42, SRSF3, RPLP1, TMEM11, NCALD, ACP1, ARPP19, CLEC3B, H2AC20, KRT6A, SAP18, RPL27, NME1, PRDX2, PARK7, ERG28, ATP5F1D, SRI, PGRMC2, MRPL17, PSMB8, CARD16, RER1, GOLT1B, PTMS, ZNF593, RPS16, TFRC, LDHA, RPL18A, UBE2M, HIGD1A, SELENOT, C19orf53, MED31, TMEM222, S100A11, VAMP2, TMEM258, RPS25, PHPT1, ARL1, TUBA3D, RPL31, TIMM13, CYBC1, RPS26, MIF, SH3BGRL, ISG15, TRMT112, PITHD1, DAD1, DNAJC30, AP2S1, RAB1A, VAMP5, RPL17, RPS12, UBE2V2, ARPC5, AP1S1, NDUFAB1, RPA3, ARL8B, ERH, MMGT1, SOD1, RPL36, NDUFA13, MCTS1, ATP5MK, SRP9, RPS13, PSMB5, SELENOH, COX5A, HNRNPM, DBI, RPL37, FAM241A, RPS27L
Column: 41594_2024_1423_MOESM3_ESM.xlsx-Sample_2-Unnamed_12

Genes (898): ARL2, YWHAG, NHP2, TMSB4Y, SNRPB, HMGN4, DSP, CDK2AP1, CDC42, C19orf53, RPL21, EIF1AX, LYZ, APOO, KRT78, CETN2, MRPL23, COX8A, PTMA, GM2A, RPS27, VAPA, TPI1, RPS16, CHCHD4, RPL19, PDCD5, TFAM, VAMP3, MZT1, RPS28, MRPS6, DNLZ, EIF5A, RPS29, PYCARD, ARL1, CMTM6, ARL2BP, NOP10, AAMDC, MRPL18, MT-ND6, TMED10, PTRH2, MRPL41, PTP4A1, KRT14, AP4S1, SPCS3, VAMP4, CD81, TMED2, TMEM258, RPL27A, RNF181, RPL36, NAA50, ACTBL2, RPS27A, CIAO2A, UBE2C, SRI, JPT2, TXN, POLD4, RPL24, RGS1, HLA-B, CTSC, TMEM186, SAR1A, RPS18, PRDX3, CHCHD2, NDUFS8, KRT84, UBE2D3, UQCC4, MIF, MGST3, UBE2B, RAB1A, EIF4EBP2, MOB1B, TMEM208, NUCLEOLIN, HMGN2, SSNA1, BLOC1S1, CHAC2, PSMB3, ELOB, RAP2B, UBE2M, GTF2H5, SRP14, UBE2I, GTF2A2, SDHC, ABRACL, RTN2, ITPA, TMED3, LSM6, RNASEH2C, RPS15, NDUFB7, POLE3, LSM7, SNRPD1, MAX, AP1S2, JCHAIN, BACC1, RAP1B, MAP1LC3B, GEMIN6, DNPH1, ZBTB41, MCFD2, KRT17, RPS14, RNF7, CAT, LSM2, SUMO3, EMC6, ATP5MJ, MPC2, SNRPE, CYBA, RPL15, ORMDL3, GFER, MRPS18C, LSM8, EBP, ISCU, CYB5B, FABP1, SMIM7, LYRM7, SNX3, OCIAD2, GLRX5, GSTP1, NDUFA12, CARHSP1, PSMB2, UBE2V2, MRPS33, DSTN, HMGA1, UXT, RPS17, YPEL5, NDUFS5, TOMM20, RPS23, PIN4, SUPT4H1, PPIL1, NUTF2, RPLP2, ORMDL1, CDSN, GNPNAT1, CKS1B, KDELR1, ARPC4, UQCRH, PDCD6, NUDT4, MED21, PXMP2, CIAO2B, GGACT, RAB13, NDUFS7, UBE2K, NDUFAF2, NAT14, PDRG1, RMI2, PARK7, ATP5PD, DMAC2L, CARD19, COX6B1, DCTD, BET1, POLR1D, SNAP23, PTP4A2, PSMB9, BRI3BP, MTPN, RPL36A, RPL35A, COMMD1, COX5A, AP1S1, SFT2D2, FHIT, MYDGF, PRSS3, MRPL51, IFITM2, KRT6B, EDF1, CIRBP, SNAPIN, CBFB, UQCC5, PFDN5, PSMG3, TMSB4X, MRPS11, NCBP2, SUMO1, MRPL11, ERH, RAB35, PRAF2, PTMS, PFDN1, S100A6, RPS27L, FAM241A, EIF1, DPH6, NME6, RPL27, DR1, SNRPD2, PSMB6, PIN1, MRPL43, SRSF3, REEP5, MRPS28, ADISSP, MICOS13, RPL30, TSPO, FUNDC2, SCAMP2, H1-5, FTH1, PTRHD1, ARL3, MIX23, BANF1, SDF2L1, RPL37A, TRAPPC2L, CMPK1, FABP3, PSMD10, ARL6IP5, NDUFS6, SDF2, PSMG4, MRFAP1, UBE2A, MIEF1, HMGN3, RPL14, UBE2H, MRPL20, RPL38, NEDD8, FLG2, COMMD6, CDV3, MCTS1, GSKIP, SFT2D1, MRPS14, KRT16, SRP19, RHOC, VAMP7, KRT10, NTPCR, PFDN2, MGST2, DUSP3, SLC25A3, HPCAL1, RPS11, MIEN1, LAMTOR1, PPP1R14B, APRT, PFDN6, LAMTOR4, HLA-DQB1, NDUFA13, RHEB, EIF4EBP1, MYL12A, COA6, TMEM243, NDUFA2, ARPC5L, RPL32, HNRNPU, RPS24, HRNR, HSD17B10, UQCC2, OSTC, TPRKB, UQCR10, CDKN2C, SH3BGRL, SF3B6, ATP5F1D, ATP5IF1, BAX, BID, OPA3, UBE2V1, TMEM11, NPM3, RPS19, TRAPPC3, PFN1, RPL18A, PTPMT1, RPS10, RER1, SPCS2, RNF5, VPS25, TRAPPC2, SLIRP, TXNL4B, RGS10, MTFP1, GLRX, DTYMK, MICOS10, TIMM13, SYNGR2, UBA52, THEM6, RAB11A, TMEM35B, LSM4, ARL6IP1, ATP5MK, ERG28, UBL4A, VMA12, MANF, NDUFA8, PDLIM1, SLC2A6, PPIF, NME3, KRTCAP2, ARPC3, NENF, AP3S1, NDUFA7, SSBP1, CD44, SYNJ2BP, PTPN1, DNAJC19, CYCS, UBE2G1, POLR3K, TCL1A, SH3BGRL3, MRPL54, RIDA, KRT74, APOC3, GSTK1, RBMX, MRPL27, SOD1, HINT2, SUB1, DMBT1, JOSD2, SBSN, RPS15A, MED11, FXN, ENO3, RPL22L1, HIGD1A, LDHA, NUDT3, CETN3, CEND1, NPM1, RPS13, MRPL42, ATP5PF, GOLT1B, C8orf82, CISD2, PAM16, NDUFB4, CALM3, KRT9, MRPL57, PSMB1, F5, RPP14, AP2S1, KATNBL1, HRAS, MZB1, GCHFR, FKBP1A, MCEE, COX7A2L, SNRPG, YKT6, ASAH1, TIMM17B, S100A9, MRPS24, MT-ND3, ARF3, RPS20, IFT27, DYNLL2, KDELR2, PCLAF, CHURC1, TMEM147, ABHD14B, RPS9, APH1A, SAP18, COX7A2, ASF1A, TMEM205, RPS5, ANAPC16, MRPS17, ATP6V1G1, FABP5, CISD1, RNASET2, NDUFS4, MYCBP, TIMM10, TMEM126A, NUDT2, MRPS25, GGCT, COX5B, ATP5F1A, NDUFB8, RAB1B, PHF5A, DCTN3, PRDX1, COTL1, GATC, TXNDC17, RABIF, LIMD2, RAB10, GNG2, SNRPF, LAMTOR2, TMEM97, NDUFB5, UBE2D2, KRT1, TMEM230, BUD31, MRPS16, UBE2L6, NXT1, IER3IP1, KIAA1143, H2AC1, C11orf98, TMPO, RPS25, RPS21, RPL28, KRT31, S100A4, TOMM22, RBM3, SSR4, ARHGDIB, DUT, UFM1, LAGE3, EVL, DIABLO, LYPLA1, HBD, PPP3R1, CRCP, BLOC1S2, GCSH, TMEM256, RAN, MRPL33, ATP5MF, NDUFB11, ATP5MG, MPDU1, FAU, PPIH, KRT8, DYNLT1, BTF3, CYB5A, ARF4, DCTPP1, MED22, PPIA, SEC61B, MYL6, OARD1, DDA1, SRSF2, CFL2, GMFB, MCRIP2, NDUFA6, ASF1B, RPL13, MIMS1, LCP1, MRPL50, RPA3, RPL29, NIP7, PSMB8, LBH, ADI1, CFL1, TSEN15, RAB7A, SEC11C, CYBC1, SNRPD3, GABARAP, MRPL32, FAIM, POMP, CD59, NDUFAF3, SRP9, RBM8A, KRT2, NACA, TXNDC12, COA3, RHOA, MRPS10, POLR2M, MT-CO3, VAMP5, C15orf40, GEMIN7, ATP6V0C, CDIPT, RPS12, EEF1E1, CENPM, GOLGA7, POLR2D, RPL22, ACOT13, FDX1, TIMCC, DYNLL1, GON7, KGD4, DMAC1, ENSA, MRPL17, HSPA8, ZNF593, TIFA, ACYP1, KRT81, SELENOS, GTF2A1, CHRAC1, SNU13, RAP1A, ATP6AP2, MYL12B, ARF6, CSRP1, GPX4, ARLN, RPL10, MLLT11, SELENOH, SPCS1, RPL11, TMSB10, RAB2A, CBX3, MPHOSPH6, FIS1, TIMM9, NUDCD2, CKS2, FXYD2, ATP5PB, ARPP19, NDUFAB1, S100A8, NDUFB10, MRPL12, MRPL53, RBBP9, PDE6D, SCPEP1, H2AZ2, ARF5, ACTB, RPL37, RPS19BP1, LLPH, ROMO1, NCALD, GMFG, CNIH4, H1-2, HSPE1, MRPL48, BATF, EIF1B, NDUFB3, AP1S3, PEF1, ARL8B, MPC1, COX6A1, MMGT1, RPL34, RPS7, BTF3L4, NME2, RPL35, H2AC25, RHOF, DBI, EMC4, DCTN5, LGALS1, COX4I1, JAGN1, JTB, TMBIM6, GABARAPL2, C12orf57, LYRM4, ACP1, RPL31, MRPS12, TMEM14C, TMCO1, PRSS1, VMA21, UQCRQ, CNPY2, RAMAC, PSMB5, RHOG, SCP2, SEC22B, VAMP2, MDP1, PMVK, EPS8L2, CDC42SE2, SZRD1, CNBP, PRDX5, CNEP1R1, TMA7, PITHD1, SVIP, MRPL14, DNAJC30, TIMM23, PLGRKT, ATP5PO, RPL26L1, TAX1BP3, RPL23, SF3B5, CUTA, ARPC5, SLC35A4, RPL13A, LSM3, RAB18, RPL18, GPSM3, PCDHB6, IFT25, AHNAK, SURF4, TIPE2, VAMP8, TRAPPC6B, HIGD2A, ELOC, FKBP2, LAMTOR5, UBE2L3, STMN1, TIMM21, TOMM5, EEF1D, PIWIL2, POLR2L, H3-7, CSRP2, DSG1, SELENOF, TRMT112, MRPL13, PPIB, ISG20, SYNGR1, SNX12, CDKN2A, NRAS, RAC1, PGRMC2, SEC61G, RPL36AL, CSTB, TAGLN2, MT-CO2, CRIP1, POLR2J, MAGOH, UBE2G2, GGH, COXFA4, LHFPL2, ISCA2, BORCS7, TBCA, VIT, NUDT1, C19orf25, RBX1, LAMTOR3, KRT5, PRDX2, GAPDH, FAM107B, NDUFA11, LSM5, VOPP1, TRIR, RPLP1, MRPL22, MRPL40, ALB, GATD1, RPS26, DPY30, APOBEC3C, PFN2, PTGES3, ACYP2, DDT, NDUFB6, PFDN4, COX6C, MRPL55, MRPL30, DPM3, RAC2, H2AC20, H2BC18, CDC42SE1, CD74, HINT1, ARL8A, B2M, PPIL3, TFRC, TMEM242, PEA15, COX20, EIF3K, TPT1, TMEM70, PRXL2B, MGST1, GET1, NME1, AGTRAP, HNRNPM, COQ7, NR2C2AP, SELENOT, TRAPPC1, VKORC1L1, NDUFB1, TMEM160, HYPK, DDX17, SKP1, POLR2I, ATP5ME, TUBA1A, DAD1, NME4, PEBP1, MRPL21, VPS29, ATP6V1F, FAM162A, CGGBP1, KRAS, COQ8A, TMEM263, KRT6A, PIP, HCLS1, XTBD1, NDUFC2-KCTD14, CBX5, UBL5, TIMM8B, AMY1A, EEF1G, NDUFA5, TMEM109, LASP1, DYNLRB1, COPS8, CLEC3B, COPZ1, OCIAD1, SSR3, PSMB4, COX17, NAA20, MZT2B, RPL23A, TSLIG1, POLE4, SEC11A, S100A11, POLR2H, TNFAIP8, GNG5, C2orf76, MAGOHB, BET1L, ISG15, DCD, TIMM22, ASDURF, PSMA2, PHPT1, YWHAZ, RPL26, CYB561D2, ALG13, TSTD1, DBNL, CTSA, HMGN1, RPL17, TXN2, LSM1, DERL1, MPV17, MED18, MRPL49, RPL12, PCBD1, ZG16B, RSL24D1, SUMO2, UFC1, UQCRB
Column: 41594_2024_1423_MOESM3_ESM.xlsx-Sample_3-Unnamed_12

Genes (877): H3-4, GABARAP, HNRNPA1L3, TIFA, BID, CDKN2C, TXN2, MIEF1, KRT77, SPCS1, MYL6, GATC, MCTS1, TTC9C, MAGOHB, ORMDL1, HLA-B, PHPT1, PYCARD, ACYP1, UBE2G2, PPIB, TAGLN2, RPL31, TOMM20, KRT14, RPL23A, KATNBL1, TMPO, MRPL12, FIS1, NME2, LTF, KDELR1, RPL19, MRPL48, TMEM205, GSTP1, CHAC2, NCBP2, RNASEH2C, MYL12B, MRPL11, NDUFA11, DUSP3, LSM4, NUDT3, NDUFA7, MRPL13, RBP4, PSMA2, RBX1, FABP5, MIMS1, SYNJ2BP, ALG13, LYZ, NDUFB10, ATP5MJ, CD81, KRTCAP2, RPL17, HMGN3, AP3S1, MRPL14, PMVK, ITPA, SNRPD2, SERF2, RPL35, RNASET2, CRCP, SKP1, C15orf40, APRT, PPP3R1, VPREB3, CARD16, ARLN, EVL, ISCA2, COTL1, GSKIP, NUDT4, MGST2, CD59, EMC6, COQ7, TMEM11, MIF, SFT2D3, TMEM70, NDUFA8, SFT2D2, MPLKIP, SCP2, COX6C, MAGOH, PIN1, CTSC, TRMT112, PCBD1, VAMP8, CIRBP, LCP1, CBFB, EBP, MZT2B, GCSH, CNEP1R1, TXN, VRTN, FLG, RHOG, HSD17B10, TIMM13, KGD4, GM2A, VAMP5, PPIL1, SELENOS, NUDT1, SUMO3, LMNB1, PPIL3, MED31, PIN4, PTRH2, ACTG1, STMN1, RPS24, DYNLRB1, MED11, RAB10, TOMM22, CETN2, BTF3L4, PPIH, TSEN15, UBE2H, H2BC18, OPA3, POLR2I, LAMTOR5, TMEM263, S100A4, POLR2G, COA3, MRPS14, APH1A, SFT2D1, CNPY2, CYB5A, NME3, IFITM2, DMBT1, CD74, NDUFA6, C2orf76, POLR2D, EEF1E1, TMA7, DBNL, RPS27A, TOMM5, CRIP1, ABRACL, CKS2, NPM1, HCLS1, RNF5, ATP5PD, RPS9, RPS12, ADISSP, MRPL32, H2AC20, NDUFA13, FAM162A, DSG1, SNRPG, RHOA, FHIT, ERH, CDKN2A, UBE2G1, COX5B, PSMB1, XIRP1, LAMTOR3, SNU13, TMEM230, RNF181, SRSF2, RPS13, CYBA, C8orf82, CKS1B, RIDA, RAB2A, UFC1, PSMB8, DYNLL1, TXNDC12, TMEM258, UXT, RPS15A, ALB, NDUFA5, UQCRH, C19orf53, OARD1, SSR4, RAP1A, MRPL27, KRT73, S100A11, MRPS17, MRPS28, PFDN6, TIMCC, RBM8A, SNRPF, ISG20, FLG2, SNAPIN, RPL27A, PCLAF, AGTRAP, RPS27L, PSMG3, LSM8, ARF6, SDF2, ARPC4, TMEM126A, SELENOF, CFL1, SELENOH, EIF1B, ZNF593, CHCHD2, YWHAZ, TSTD1, CNIH4, SRP19, RPS10, AP1S3, CALM3, MRPL17, RPLP1, GSTK1, GPX4, SNRPE, RPL28, DCTD, MCEE, OSTC, DAP, TIMM17B, CENPM, MRPL49, ARL2, NDUFB6, PARK7, HFE, PFN2, FAU, SELENOK, PYURF, RPL23, RPL32, C19orf25, MRPS21, MED22, SRSF3, GON7, GEMIN7, MPC1, DSP, IFT25, RPL29, RAB8B, SSR3, NACA, NDUFB3, MTPN, BACC1, CIAO2B, COX5A, HMGN2, PSMB6, SART1, RPS11, EIF4EBP1, AP1S1, LGALS1, SUPT4H1, NDUFB7, PSMB2, PTPMT1, VPS25, TBCA, EIF1AX, PSMG4, GEMIN6, UBL4A, KRT78, DYNLT1, SUMO2, MDP1, RPL30, RHOC, TRAPPC2, MZT1, TIMM8A, RPL14, MED21, VKORC1L1, RPS15, MYDGF, COXFA4, PEBP1, LSM7, TRAPPC1, RPL36, UFM1, PDE4A, COPZ1, IL4I1, KIAA1143, CGGBP1, HIGD1A, NUDCD2, CALML5, SRI, HMGA1, NAA20, NDUFAB1, RPS28, GET1, DUT, MPV17, EEF1G, TMBIM6, JPT2, SRP14, KRT9, NDUFB8, MRPL18, COA6, PGAM1, FAM107B, GABARAPL2, CISD1, PSMB5, EIF5A, TMSB10, SUB1, BRI3BP, TIMM10, RPS27, FABP1, RAB1A, MYCBP, MRPS10, DPM3, ATP5MG, NR2C2AP, H2AC6, RPS21, MIEN1, PDCD5, MRPL40, ASDURF, HMGN4, TUBA1A, SEC11C, TMEM97, VMA12, AP2S1, NUDT2, RPS26, BTF3, RPLP2, RER1, APOM, RBM3, RPA3, POLR2H, MRPS16, LYRM7, RPL12, PFDN4, ARPC5, UBE2D1, PSMB4, NIP7, NDUFS5, TFAM, C11orf98, CIAO2A, FDX1, TIMM9, NME1, RGS10, GNG5, COX17, CDV3, SRP9, LHFPL2, PITHD1, GGCT, ARL3, NAA50, MRPL47, PRDX2, RPS16, PRDX5, LIMD2, UQCRQ, TMCO1, MT-ND3, ELOB, PDE6D, BAX, DPH6, SNRPB, NDUFB4, SEC22B, TMEM256, SAP18, UBA52, RPS7, RAC2, MTFP1, APOO, DR1, NDUFAF3, CYB5B, H2AZ2, TMED2, GOLGA7, DNLZ, UBE2V1, NDUFC2-KCTD14, DIABLO, GLIPR2, PHF5A, RMI2, HSPA2, SEC61B, RPL37A, FTH1, MRPL57, PSMB9, RPL11, APOBEC3C, TMEM222, PGRMC2, RPL24, MRPL21, SMIM7, PRDX3, ACP1, TNFAIP8, SH3BGRL3, RPS19, POLR1D, MRPL50, KRT5, SAR1A, CLPX, GLRX5, COMMD1, SF3B5, HSPE1, RPS14, LAPTM5, PSMB3, MND1, HNRNPM, SLIRP, ENO3, MYL12A, NEDD8, RPL13, SUMO1, AP1S2, PPIA, SELENOT, ATP5MF, CYSTM1, H1-3, ISG15, FXN, ATP5ME, TMED3, TXNDC17, MT-CO3, GAPDH, THEM6, NDUFS7, HINT2, KRT33B, DCTN5, NPM3, PTMA, CDIPT, TMSB4X, KRT6B, ARF3, MRPS25, SDHAF2, YKT6, PRSS1, MRPS6, NUTF2, NRAS, RNF7, COMMD6, TPRKB, RPS23, ATP5IF1, PTGES3, GOLT1B, RPS20, BET1, AP4S1, RPL18, ARPP19, GPSM3, PDLIM1, MRPL41, ANAPC16, AAMDC, NDUFA2, NDUFB1, PET100, S100A8, ASF1B, CFAP20, ATP5F1D, PAXX, LAGE3, CNBP, CYB561D2, RPS25, MRPL54, KRT6A, ARPC3, UQCRB, SURF4, TRAPPC2L, RPL27, RHEB, SEC61G, LSM5, RAP2B, PTP4A2, DMAC2L, SEC11A, MRPL53, NDUFS4, DCD, DNPH1, COX4I1, UBL5, HBD, NDUFS8, RPL21, MIX23, NME6, VPS29, MAX, NDUFS6, FAM241A, PLP2, TPI1, PPIF, PLGRKT, DNAJC19, UBE2V2, SYNGR2, RAMAC, SNRPD3, SCPEP1, CARHSP1, DCTPP1, ATP6V1F, CBX3, DDT, NDUFAF2, FKBP2, ATP6V1G1, DBI, B2M, ARF5, RAP1B, NTPCR, CMTM6, TRIM28, KRT1, COPS8, ADI1, PTRHD1, PFDN5, KRT16, RPL10, EDF1, ORMDL3, LCN1, NOP10, MT-CO2, SH3BGRL, LYRM4, RAB18, IMP3, H1-5, RPS19BP1, LDHA, PEA15, FKBP1A, UQCC4, KRT17, RAC1, MSRB2, CSTA, SNX3, VAMP3, LSM6, RPL37, TIPE2, PTBP1, DMAC1, NME4, PIP, DCTN3, RAN, TRIR, MCRIP2, BTG1, DSTN, UQCR10, MRPL51, RAB35, ARL2BP, POLD4, PRAF2, LAMTOR2, COX6B1, MPC2, COX20, COX7A2, ARF4, ATP6V0C, POLR2M, TCL1A, CHCHD1, COX6A1, TMED10, GNG2, MRPS11, MRPS33, EEF1D, MRPL23, CETN3, POLE3, ARL8A, CDSN, MICOS10, GGH, RPL22L1, MMGT1, ATP5MK, RPL18A, RPL15, OCIAD2, SCAMP3, GNPNAT1, RABIF, RPS5, DDA1, MRPS24, UBE2D3, HLA-DQB1, GTF2A2, BLOC1S2, RAB7A, AMY1A, RPL38, TMEM14C, UBE2L3, POLR2J, HYPK, BANF1, HIGD2A, EIF1, HPCAL1, POMP, DPY30, GMFB, EIF4EBP2, MRPS18A, TIMM23, MRPL55, CLTA, LSM3, GPANK1, TMEM109, KPRP, GMFG, PFN1, ACOT13, CISD2, CYCS, MCFD2, SVIP, DYNLT3, SPCS3, HMGN1, SOD1, UBE2W, PFDN2, BUD31, EMC4, KRT10, PTPN1, HINT1, RBIS, NENF, UBE2C, BRK1, LYPLA1, RBBP9, KRT2, PAM16, MPDU1, SLC35A4, GTF2H5, RHOF, CSRP1, MRPL20, RPL35A, ARL8B, JAGN1, PDCD6, RSL24D1, PDRG1, PTMS, SIT1, SZRD1, SBSN, LAMTOR1, MAP1LC3A, HMGB1, REEP5, TIMM21, RPS17, UBL3, ROMO1, PXMP2, DNAJC30, BCAP31, SERPINB3, RTN2, CYBC1, MT-ND6, MTRES1, KRT81, CLEC3B, TMEM160, SLC2A6, VMA21, LASP1, CEP290, RAB1B, SDF2L1, S100A9, ELOC, CDC42SE2, IER3IP1, MZB1, ARL1, VAPA, RPL22, SF3B6, TPT1, PKM, KRT80, DAD1, TRAPPC3, MGST3, ARL6IP1, C12orf57, UBE2I, SNRPD1, PFDN1, NDUFB11, ARPC5L, RPL13A, MANF, SCIMP, SLC25A3, RPL34, CUTA, CR2, MRPL33, DYNLL2, MRPL43, ARL6IP5, APOC3, GLRX, CHRAC1, MPHOSPH6, TRAPPC6B, LAMTOR4, CSTB, HNRNPU, TFRC, GCHFR, VAMP4, PRDX1, NDUFB5, MRPL22, TAX1BP3, MYADM, HRNR, YPEL5, MRFAP1, ISCU, MGST1, UBE2L6, LSM1, VAMP2, LSM2, COA1, S100A6, U2AF2, ARHGDIB, NHP2, ASF1A, FABP3, ATP5PO, ERG28, UBE2M, H3-7, ATP5PB, RPL36AL, CDC42, FUNDC2, COX7C, ATP5F1A, MICOS13, EPS8L2, PPP1R14B, BLOC1S1, ATP5PF, NDUFA12, RPS18, RPL36A, MRPL42, DTYMK, GFER, SNX12, ISCA1, SSBP1, MED18, JCHAIN, ENSA, UBE2D2, SPCS2, RPS29, COX7A2L, VKORC1, RPL26, H2AC1
Column: 41594_2024_1423_MOESM3_ESM.xlsx-Sheet4-Unnamed_12

Paper: PMC11638064
